Source: Rummagene, which extracts columns of genes from supplementary tables. Genes are given as human symbols even where the study used another organism, and not in the table's order.

Genes (12): ACADS ELOVL5 ELOVL6 FABP4 FADS1 FADS2 FASN GPAM LIPN PPARG SCD XDH
Column: 12864_2025_11883_MOESM1_ESM.xlsx-Sheet1-Gene

Paper: PMC12323136
